Paper: PMC4015603
Gene lists read by software from the paper's tables and supplementary files (Rummagene). Names were converted to human gene symbols, whatever the organism studied; row order is not kept.

Column: 1471-244X-13-273.nxml--GENE
Caption: lower expression of 1 gene than patients with a diagnosis of MDD (see Table **4**)  Gene expression (mean ± SE) for genes differing between BPD and MDD subgroupsAPPCREB1NFKB1NR3C1SPARCTNF
Genes (6): APP, CREB1, NFKB1, NR3C1, SPARC, TNF
